Paper: PMC6879830 (part 1 of 2)
Source: Rummagene, which extracts columns of genes from supplementary tables. Genes are given as human symbols even where the study used another organism, and not in the table's order.

Column: NIHMS1535897-supplement-Supplementary_Table_5.xlsx-Median_MiST_score-Gene
Caption: as NUP98 (median MiST score = 0.99) and EIF4G1 (median MiST score = 0.86) (**Supplementary Table 5**)
Genes (499): ACACA AFG2A AMOT ANKHD1 ANKRD17 ARAF ARGLU1 ARHGAP31 ARHGAP32 ARHGEF2 ARID1B ARID3A ARID5A ARID5B ARNT ATAD3A ATAD3B ATXN2 ATXN2L AUTS2 BAHCC1 BCL9L BCLAF1 BCOR BOLA2 BRD9 C12orf57 C1QBP CAPRIN1 CASC3 CASP9 CCAR1 CCAR2 CCDC66 CCSER2 CDCA5 CDK2 CDKN2AIP CECR2 CEP170 CEP85L CHD9 CHERP CHTF8 CHTOP CIZ1 CKAP5 CLP1 CMSS1 CNBP CPSF1 CPSF6 CPSF7 CREBBP CRIPT CRMP1 CRTC3 CS CSNK1A1 CSNK1E CSNK2A1 CSNK2A2 CSNK2B CSRP2 CTNND1 CWF19L2 DACT1 DAZAP1 DCAF7 DDX1 DDX17 DDX21 DDX3X DDX41 DDX5 DDX6 DEK DEPDC1 DHX15 DHX30 DHX9 DIAPH3 DKC1 DMPK DNAL4 DNTTIP1 DOCK7 DPYSL2 DPYSL3 DPYSL4 DPYSL5 DR1 DRAP1 DSP DUSP11 DYNLL1 DYRK1A EIF3A EIF3B EIF3C EIF3D EIF3E EIF3F EIF3G EIF3H EIF3I EIF3K EIF3L EIF3M EIF4A3 EIF4E EIF4E2 EIF4ENIF1 EIF4G1 EIF4G2 ELAVL1 ENTR1 EP300 ERBIN ERH EWSR1 FAM120A FAM120C FAM222B FAU FBL FBN2 FBRS FBXO45 FBXO5 FIP1L1 FMR1 FOXP1 FRG1 FUBP3 FUS FXR1 FXR2 G3BP1 G3BP2 GIGYF2 GLI1 GLI2 GLI3 GNL3L GRAMD1A GTF2F2 HDAC1 HDAC2 HDX HELZ HNRNPA0 HNRNPA1 HNRNPA2B1 HNRNPA3 HNRNPC HNRNPF HNRNPH1 HNRNPK HNRNPL HNRNPM HNRNPR HNRNPU HNRNPUL1 HOXC9 HSPA5 HSPA8 HSPA9 IGF2BP1 IGF2BP2 IGF2BP3 ILF2 ILF3 INO80 IRS2 KDM1A KDM2B KHDC4 KHSRP KIF18B KIF22 KIF7 KIFC3 KPNA2 LARP1 LARP4 LATS1 LDB1 LMO4 LSM12 LTBP1 LUC7L LUC7L2 LZTS2 MAML1 MAML2 MAP3K7 MAP7D2 MATR3 MAZ MCCC1 MCCC2 MCRIP1 MCRIP2 MED19 MIDEAS MIF MIOS MIS18A MORC4 MOV10 MRPL14 MRPS12 MTMR1 MTRFR MYCBP MYCBP2 NCBP1 NCBP2 NCOA1 NCOA3 NCOA5 NDE1 NDEL1 NEFL NEFM NFIA NHLRC2 NKAP NKRF NOLC1 NONO NUCLEOLIN NUDT21 NUFIP2 NUP153 NUP188 NUP214 NUP42 NUP54 NUP58 NUP62 NUP88 NUP98 NUTF2 OGT OSBPL11 PABPC1 PABPC4 PARK7 PARS2 PATZ1 PC PCBP2 PCF11 PCGF1 PCGF3 PCGF5 PCMT1 PGAM5 PHF5A PHLDB2 PIK3C2A PISD PKP2 PLEKHA4 PML PNN POLDIP3 POLR1D POLR2B PPIA PPIL1 PPP1CA PRC1 PRMT2IP PRPF38A PRRC2A PRRC2B PRRC2C PSMB1 PSMB4 PTBP1 PTPN14 PUM1 PURA R3HDM1 RAE1 RAN RAVER1 RBM14 RBM15 RBM17 RBM27 RBM33 RBM39 RBM8A RBMX RING1 RITA1 RNF138 RNF2 RNPS1 RP9 RPL10 RPL10A RPL11 RPL12 RPL13 RPL13A RPL14 RPL15 RPL17 RPL18 RPL18A RPL19 RPL21 RPL22L1 RPL23 RPL23A RPL24 RPL26L1 RPL27 RPL27A RPL28 RPL29 RPL3 RPL30 RPL31 RPL34 RPL35 RPL35A RPL36 RPL36A RPL37A RPL38 RPL4 RPL6 RPL7 RPL7A RPL8 RPLP1 RPLP2 RPS10 RPS11 RPS12 RPS13 RPS14 RPS15 RPS15A RPS16 RPS17 RPS18 RPS19 RPS2 RPS23 RPS24 RPS25 RPS26 RPS27 RPS27A RPS28 RPS29 RPS3 RPS3A RPS4X RPS5 RPS6 RPS7 RPS8 RPS9 RTCB RTRAF RUVBL1 SACK1B SAFB SAMD11 SAP30 SAV1 SBF1 SEC23A SEC23B SEC24B SERBP1 SERPINH1 SETD3 SETD5 SF1 SF3A2 SF3B1 SF3B2 SF3B3 SF3B6 SFPQ SHROOM3 SIK3 SIM2 SIN3A SIPA1L1 SIPA1L2 SIPA1L3 SKI SKP1 SLAIN1 SMAD4 SMAP1 SMARCA1 SMARCA5 SMG6 SNRNP27 SNRNP70 SNRPA SNRPD1 SNRPE SNRPF SNW1 SOX21 SP2 SREK1IP1 SRRM1 SRRM2 SRSF1 SRSF10 SRSF3 SRSF7 SRSF9 SSBP3 STAU1 STAU2 STK3 STK4 SUB1 SUFU SUGP2 SYDE2 SYNCRIP TAB1 TAB2 TANC2 TCF20 TDRD3 TENT4A TFG THRAP3 TMA16 TNRC18 TNRC6A TNRC6B TNRC6C TOP1 TOP3B TRA2B TRIM37 TRIM71 TROAP TSLIG3A TSR1 TTLL5 TUT4 TXN U2AF2 U2SURP UBAP2 UBAP2L UBTF UPF1 USP21 USP22 USP53 USP54 USP7 VIM WDR33 WDR5 WIZ XRN2 XTBD1 YAF2 YBX1 YBX3 YLPM1 YTHDF2 YTHDF3 ZBTB10 ZC3H8 ZC3HAV1 ZCCHC14 ZCCHC3 ZIC2 ZKSCAN4 ZNF207 ZNF24 ZNF318 ZNF503 ZNF598 ZNF609 ZNF638 ZNF703 ZNF839

Column: NIHMS1535897-supplement-Supplementary_Table_1.xlsx-Common_host_factors_for_both-id
Caption: for RV-C156 and sialic acid biosynthesis genes for EV-D689 (Supplementary Fig. 2a, 2b and **Supplementary Table 1**)
Genes (54): ACD ASPDH ATP6V0D1 CSDE1 DPRX ECM2 EHD4 ELN EVI2A GET1 GLI2 GORASP1 HSPA2 IL36A JAK1 KCNG2 KLF17 KXD1 L3MBTL2 MAPKAP1 METAP1D MPDU1 MPP2 MYOCD MZT2A NUFIP2 OR10G2 OR4K15 OR6K2 PDCD5 PFKFB4 PLAAT3 PPIP5K1 RANBP17 RLN2 RNASEK RPRD1A S100A6 SEC61A1 SEC61G SETD3 SLC44A1 SLC75A1 SMURF1 STT3A SYT9 TMTC3 TRAPPC10 TTC9B USP32 WDR19 WIZ WNK1 ZBTB4

Column: NIHMS1535897-supplement-Supplementary_Table_4.xlsx-APMS_for_CV-B3-Uniprot_to_gene_conversion
Caption: we identified 170 cellular proteins that interact robustly (MiST score ≥0.75) with enteroviral proteins (**Supplementary Table 4**)
Genes (1780): AAAS AAMP AASS ABCA1 ABCB7 ABCC6 ABCD3 ABCE1 ABCF1 ABCF3 ABL2 ABR ABTB1 ABTB3 ACADM ACADSB ACADVL ACBD3 ACIN1 ACOT8 ACP6 ACSL3 ACSL6 ACTA1 ACTA2 ACTB ACTBL2 ACTC1 ACTG1 ACTG2 ACTR2 ADAM10 ADAM21 ADPGK ADRM1 ADSL AFG2A AFG3L2 AGK AGO1 AGO2 AGO3 AHCY AHNAK AIFM1 AIMP1 AK2 AKAP8 AKAP8L ALDH18A1 ALDH1B1 ALDH3A2 ALDOA ALG1 ALG10 ALG13 ALG3 ALYREF AMBRA1 AMFR AMOT AMOTL2 ANAPC5 ANAPC7 ANKHD1 ANKRD17 ANKRD34B ANKRD40 ANXA2 AP2A1 AP2A2 AP2B1 AP2M1 AP4S1 APOB APOBEC3C ARAP1 ARCN1 ARF3 ARF4 ARF5 ARFGAP1 ARHGAP19 ARHGAP33 ARID3A ARID3B ARL6IP5 ARMC6 ARNT ASB2 ASH2L ASNS ASPH ATAD3A ATAD3B ATAD3C ATG3 ATP1A1 ATP1A4 ATP1B1 ATP2A1 ATP2A2 ATP2B1 ATP4A ATP5F1A ATP5F1B ATP5F1C ATP5MF ATP5MG ATP5MK ATP5PB ATP5PF ATP5PO ATP6V0D1 ATP6V1A ATR ATXN10 ATXN2 ATXN2L ATXN7 AUP1 B2M B3GAT3 B3GLCT B4GALNT2 BAG2 BAG3 BAG4 BAG6 BANF1 BAX BCAP31 BCAS2 BCKDHA BCKDHB BCKDK BCLAF1 BCOR BCS1L BHLHE22 BHLHE41 BIRC6 BLTP1 BLTP3A BMS1 BOD1L2 BOP1 BPIFB3 BRAT1 BRCA2 BSCL2 BSG BSND BTBD2 BTBD8 BTLA BZW1 BZW2 C19orf25 C1QBP C1orf226 C1orf35 C2CD4D C5orf15 C8orf33 CACNA1H CAD CALHM2 CALML5 CALR CAMK2B CAMK2D CAND1 CAND2 CANX CAPRIN1 CAPZA1 CAPZB CASC3 CAT CBL CBS CBX1 CBX3 CCDC12 CCDC154 CCDC47 CCDC6 CCDC8 CCNB3 CCS CCT2 CCT3 CCT4 CCT5 CCT6A CCT6B CCT7 CCT8 CD276 CD81 CD99 CDC42 CDC42EP1 CDC45 CDC50A CDC5L CDC7 CDIPT CDK1 CDK14 CDK2 CDKAL1 CDKN2AIP CECR2 CEP170 CEP85L CEPT1 CERS1 CETN2 CFL1 CHAF1B CHCHD2 CHCHD4 CHD3 CHD7 CHLSN CHMP2B CHP1 CHST3 CHTOP CHUK CIAO1 CIAO2B CIP2A CISD2 CKAP2 CKAP4 CLASP2 CLCC1 CLEC1B CLGN CLINT1 CLN6 CLPB CLPTM1 CLPTM1L CLTA CLTC CLXN CNBP CNIH4 CNN3 CNOT1 CNP COA3 COG1 COG2 COG4 COG5 COG6 COL1A1 COL4A4 COMT COPB2 COPG2 COQ7 COX4I1 COX5A COX5B COX6B1 COX6C COX7A2 COXFA4 CPEB4 CPSF1 CPSF3 CPSF6 CPSF7 CRB1 CREB3L3 CRISPLD2 CRKL CRTC3 CRYZ CS CSDE1 CSE1L CSN2 CSNK2A1 CSNK2A2 CSNK2B CSTF2 CSTF2T CTAG1A CTCF CTPS1 CTTNBP2 CUL1 CUX1 CXADR CYB5B CYB5R3 CYC1 DACT3 DAP3 DARS1 DAZAP1 DBT DCAF7 DCAF8 DCAKD DCD DCHS2 DCP1A DCTN1 DDA1 DDB1 DDOST DDX1 DDX17 DDX18 DDX20 DDX21 DDX24 DDX39A DDX39B DDX3X DDX3Y DDX4 DDX5 DDX50 DDX54 DDX6 DENND5A DERL2 DHCR24 DHCR7 DHRS7B DHX15 DHX30 DHX36 DHX57 DHX9 DIABLO DIS3 DKC1 DLD DLST DNAJA1 DNAJA2 DNAJA3 DNAJA4 DNAJB1 DNAJB11 DNAJB12 DNAJB2 DNAJB4 DNAJC1 DNAJC10 DNAJC19 DNAJC7 DNAJC9 DNMT3A DNPEP DNTTIP1 DOCK7 DOK7 DPM1 DPM3 DPP9 DPY19L1 DPY19L3 DPYSL2 DSC1 DSG1 DSG2 DSTN DUSP18 DYM DYNC1H1 DYNLL1 DYNLL2 DYNLRB2 EARS2 EBNA1BP2 ECH1 ECPAS EDC3 EDC4 EED EEF1A1 EEF1B2 EEF1D EEF1E1 EEF1G EEF2 EFTUD2 EIF2AK4 EIF2B3 EIF2S3 EIF3A EIF3B EIF3C EIF3D EIF3E EIF3F EIF3G EIF3H EIF3I EIF3J EIF3K EIF3L EIF3M EIF4A1 EIF4A2 EIF4A3 EIF4E EIF4E2 EIF4ENIF1 EIF4G1 EIF4G2 EIF4G3 EIF5A ELAVL1 ELAVL2 ELMOD2 ELOB ELOVL5 ELP1 ELP3 EMC1 EMC2 EMD EML3 ENDOD1 ENO1 ENSA EP300 EPB41L3 EPRS1 ERCC6 ERF ERGIC1 ERGIC3 ERH ERLEC1 ERLIN1 ERLIN2 ERP44 ESYT1 ESYT2 EVL EVPLL EWSR1 EXOSC10 EXOSC2 EXOSC3 EXOSC4 EXOSC5 EXOSC6 EXOSC7 EXOSC9 FAF2 FAHD1 FAM120A FAM186A FANCD2 FANCI FAR1 FARSA FASN FASTKD1 FASTKD4 FAU FBL FBRS FBXL19 FBXO11 FBXO28 FBXO38 FBXO45 FBXO7 FIP1L1 FKBP10 FKRP FMR1 FOXF1 FOXI1 FOXP1 FOXP2 FTSJ3 FUBP1 FUBP3 FUCA2 FUS FXR2 G3BP1 G3BP2 G6PC3 GALK1 GALNT1 GALNT2 GANAB GAPDH GAR1 GART GATA4 GATAD2A GBA1 GBF1 GBP6 GCDH GCM1 GEMIN2 GEMIN4 GET3 GET4 GFAP GLA GLRX5 GMPPA GNAI1 GNAI2 GNAI3 GNAS GNAT3 GNB1 GNB2 GNB4 GNG10 GNG12 GNG5 GOLT1B GPAT3 GPAT4 GPATCH4 GPHN GPN1 GPN2 GPR137C GPR180 GPX8 GRAP GRID2 GRIN2D GRN GRPEL1 GRSF1 GRWD1 GSTM5 GSTO2 GTF3C5 GTPBP4 GTSE1 H1-0 H1-10 H1-2 H1-3 H1-4 H2AC1 H2AC11 H2AC21 H2AC4 H2AX H2AZ1 H2AZ2 H2BC11 H2BC12 H2BC12L H2BC13 H2BC14 H2BC15 H2BC17 H2BC18 H2BC21 H2BC26 H2BC3 H2BC5 H2BC9 H3C1 H4C1 HACD3 HACL2 HADHA HADHB HAGH HASPIN HAT1 HAUS6 HAUS7 HAX1 HBA1 HBD HCFC1 HDAC1 HDAC2 HDLBP HEATR1 HEATR3 HEATR5B HECTD1 HELZ HERC2 HFE HGS HIC2 HIGD1A HIGD2A HIP1R HIVEP2 HLA-A HLA-B HLA-C HLA-DQB2 HLCS HM13 HMGA2 HMGCR HMOX2 HNRNPA0 HNRNPA1 HNRNPA1L2 HNRNPA2B1 HNRNPA3 HNRNPAB HNRNPC HNRNPD HNRNPDL HNRNPF HNRNPH1 HNRNPH2 HNRNPH3 HNRNPK HNRNPL HNRNPM HNRNPR HNRNPU HNRNPUL1 HNRNPUL2 HOOK1 HOXB3 HPS6 HROB HSD11B2 HSD17B12 HSD17B4 HSDL2 HSP90AA1 HSP90AB1 HSP90B1 HSPA13 HSPA1L HSPA2 HSPA4 HSPA4L HSPA5 HSPA6 HSPA8 HSPA9 HSPB1 HSPBP1 HSPD1 HSPE1 HSPH1 HTRA2 HUWE1 HYOU1 IARS1 IDH2 IDI1 IDUA IGBP1 IGF2BP1 IGF2BP2 IGF2BP3 IGF2R IGFBP7 IKBIP IL40 ILF2 ILF3 IMPDH2 IPO13 IPO4 IPO5 IPO7 IPO9 IRAK1 IRS4 ISYNA1 ITGB5 ITIH1 ITM2B JUP KANK1 KANK2 KARS1 KAT14 KCTD8 KDELR1 KDM1A KDSR KEAP1 KHDRBS1 KHSRP KIAA0319 KIAA2013 KIF13A KIF14 KIF18B KIF1A KIF1B KIF1C KIF22 KIF2A KIFC1 KIN KLHDC10 KLHL23 KLHL7 KPNA1 KPNA2 KPNA6 KPNB1 KPRP KTN1 LAMP1 LAMP2 LAMTOR1 LAMTOR2 LAMTOR3 LAMTOR5 LAPTM4A LARP1 LARP4 LARP4B LARS1 LBR LDAF1 LDB1 LDHA LDHB LIMD1 LMAN1 LMAN2 LMF2 LMNB1 LONP1 LPCAT1 LRCH3 LRP12 LRPPRC LRRC59 LRRD1 LSM12 LTN1 LTV1 LUC7L LUC7L2 LUC7L3 LUZP1 LYAR LYZ LZTS2 M6PR MAD2L1 MAGED1 MAGED2 MAGED4 MAGOH MAGT1 MAP3K13 MAP3K15 MAP3K7 MAP4 MAP7D2 MAP7D3 MAPKAP1 MAPKAPK5 MAPRE2 MARCKSL1 MAT2A MATR3 MAVS MAZ MBD2 MBIP MCM2 MCM3 MCM4 MCM5 MCM6 MCM7 MCMBP MDN1 MED15 MED16 MESD METAP2 MGST2 MGST3 MID1 MIDEAS MINAR1 MLEC MLF2 MLST8 MLYCD MMGT1 MMS19 MOCS3 MOGS MOV10 MPZL1 MRFAP1 MRPL12 MRPL24 MRPL28 MRPS17 MRPS18B MRPS2 MRPS26 MRPS27 MRPS28 MRPS35 MRPS9 MRTO4 MSI1 MT-CO1 MT-CO2 MTCH2 MTDH MTHFD1 MTHFD2 MTOR MTPAP MTR MTREX MTSS2 MTX2 MUC16 MVB12A MXRA7 MYBBP1A MYCBP MYCBP2 MYEF2 MYH10 MYH11 MYH14 MYH9 MYL1 MYL12B MYL6 MYL6B MYO1B MYO1C MYO1D MYO6 MZF1 MZT2B N4BP2L2 NAA38 NACA NACA2 NACAD NADSYN1 NAF1 NAMPT NANOS1 NAP1L1 NAP1L4 NAPRT NAT10 NAV1 NAXD NCAM1 NCAPD2 NCAPD3 NCAPG2 NCAPH NCBP1 NCBP2 NCDN NCEH1 NCF2 NCLN NCOA5 NDEL1 NDUFA5 NDUFA8 NDUFB10 NDUFS3 NDUFS5 NDUFS7 NDUFS8 NEB NEDD1 NEK1 NF1 NFATC3 NFKB1 NFX1 NHLRC2 NIFK NIPSNAP1 NIPSNAP2 NKRF NKTR NLN NMBR NME1 NME2 NME6 NMT1 NMT2 NOLC1 NOMO3 NONO NOP2 NOP56 NOP58 NOP9 NOS1AP NPC1 NPEPPS NPM1 NPM3 NRAS NRXN1 NSDHL NSFL1C NTPCR NUBP2 NUCLEOLIN NUDT21 NUFIP2 NUP153 NUP160 NUP205 NUP210 NUP214 NUP35 NUP42 NUP62 NUP88 NUP93 NUP98 NXF1 OAT OBI1 OBSL1 OGT OLFML2A OR11H1 OR9Q2 ORC4 OS9 OSTC P4HB PABPC1 PABPC1L2A PABPC3 PABPC4 PABPC4L PABPN1 PACC1 PACS1 PAG1 PAGR1 PAICS PAIP2 PAN2 PAN3 PANK4 PARP1 PARS2 PATZ1 PAXIP1 PC PCBP1 PCBP2 PCBP3 PCBP4 PCDHGB4 PCGF5 PCLO PCMT1 PCNA PCYOX1 PDCD2 PDE11A PDHB PDIA3 PDIA4 PDIA6 PDLIM2 PDLIM5 PDLIM7 PDS5A PELO PELP1 PEX1 PEX19 PFAS PFDN1 PFDN2 PFDN4 PFDN5 PFDN6 PGAM5 PGRMC1 PGRMC2 PHAX PHB1 PHB2 PHF6 PHGDH PHKB PHKG2 PI4KB PICALM PIGK PIP PITPNM2 PKM PLAA PLEKHA5 PLEKHA6 PLEKHN1 PLOD3 PML PNN POFUT1 POLD1 POLD3 POLDIP3 POLE POLE4 POLR1B POLR1C POLR2A POLR2B POLR2C POLR2E POLRMT POM121C PON2 POR POTEF POTEI POTEJ PPFIA1 PPIA PPIB PPIL1 PPM1E PPM1F PPM1G PPP1CA PPP1CC PPP2CA PPP2CB PPP2R1A PPP2R2A PPP3CB PPP4R3A PPP4R3B PPP6C PPP6R1 PPP6R3 PPT1 PRAF2 PRDM6 PRDX1 PRDX2 PRDX4 PREB PREX2 PRKCSH PRKDC PRMT2IP PRMT5 PRPF19 PRPF31 PRPF4 PRPF40A PRPF8 PRPS2 PRR23B PRRC2A PRRC2B PRRC2C PRSS3 PSD PSMA1 PSMA2 PSMA3 PSMA4 PSMA5 PSMA6 PSMA7 PSMB1 PSMB2 PSMB3 PSMB4 PSMB5 PSMB6 PSMB7 PSMC1 PSMC2 PSMC3 PSMC4 PSMC5 PSMC6 PSMD1 PSMD11 PSMD12 PSMD13 PSMD14 PSMD2 PSMD3 PSMD4 PSMD6 PSMD8 PSME1 PSME3 PSPH PTBP1 PTBP3 PTCD3 PTDSS1 PTGFRN PTK7 PTMA PTPN1 PTRH2 PTTG1IP PUM1 PURA PURB PVR PWP1 PYCR1 PYCR2 PYCR3 PYGL QPCTL QSOX2 R3HCC1L RAB10 RAB11A RAB14 RAB18 RAB1A RAB1B RAB21 RAB27B RAB28 RAB2A RAB35 RAB40C RAB5A RAB5C RAB6A RAB7A RAB8A RABEPK RAC2 RAD23B RAE1 RAF1 RAN RANBP1 RAP2C RARS1 RARS2 RAVER1 RBBP4 RBBP5 RBBP7 RBFOX2 RBFOX3 RBL1 RBM10 RBM12 RBM14 RBM15 RBM25 RBM26 RBM28 RBM3 RBM34 RBM39 RBM4 RBM8A RBMX RBMXL2 RBX1 RCC2 RCN1 RCN2 RDH11 REEP5 REL RER1 RFC5 RFT1 RGL2 RHBDD2 RHOA RHOC RHOG RHOT2 RIF1 RING1 RIOK3 RNF113A RNF126 RNF138 RNF2 RNF214 RNF5 RNPS1 RO60 RPAP1 RPAP2 RPF2 RPGR RPL10 RPL10A RPL11 RPL12 RPL13 RPL13A RPL14 RPL15 RPL17 RPL18 RPL18A RPL19 RPL21 RPL22 RPL23 RPL23A RPL24 RPL26 RPL26L1 RPL27 RPL27A RPL28 RPL29 RPL3 RPL30 RPL31 RPL32 RPL34 RPL35 RPL35A RPL36 RPL36A RPL37A RPL38 RPL39 RPL3L RPL4 RPL5 RPL6 RPL7 RPL7A RPL7L1 RPL8 RPL9 RPLP0 RPLP1 RPLP2 RPN1 RPN2 RPS10 RPS11 RPS12 RPS13 RPS14 RPS15 RPS15A RPS16 RPS17 RPS18 RPS19 RPS2 RPS20 RPS21 RPS23 RPS24 RPS25 RPS26 RPS27 RPS27A RPS27L RPS28 RPS29 RPS3 RPS3A RPS4X RPS5 RPS6 RPS7 RPS8 RPS9 RPSA RRAS RRAS2 RRP12 RRP15 RRP1B RSAD1 RSL1D1 RSPRY1 RTCB RTN3 RTN4 RUVBL1 RUVBL2 RXRG RYR3 SACK1H SACM1L SAE1 SAFB SALL1 SAMD11 SAMHD1 SAMM50 SAR1A SART1 SATB2 SAV1 SCAMP2 SCAMP3 SCARB2 SCD SCFD1 SCG3 SDF2L1 SDF4 SEC13 SEC16A SEC22B SEC24C SEC61A1 SEC61B SEC61G SEC62 SEC63 SEL1L SELENOF SENP3 SERBP1 SERPINH1 SET SETD3 SETD5 SF1 SF3A3 SF3B1 SF3B2 SF3B3 SFN SFPQ SFXN2 SFXN4 SGPL1 SGTA SGTB SH3BP1 SH3GL1 SH3GL2 SH3RF2 SHARPIN SHPK SIGLEC10 SIGLEC8 SIGMAR1 SIM1 SIN3B SIPA1L1 SIPA1L2 SIRPA SIRT1 SIRT3 SKIC8 SKP1 SLAIN2 SLC12A8 SLC15A4 SLC16A1 SLC19A2 SLC1A3 SLC1A5 SLC25A1 SLC25A10 SLC25A11 SLC25A12 SLC25A13 SLC25A17 SLC25A18 SLC25A22 SLC25A3 SLC25A4 SLC25A5 SLC25A6 SLC35E1 SLC35F6 SLC38A7 SLC39A14 SLC39A7 SLC3A2 SLC5A6 SLC6A9 SLC7A1 SLC7A11 SLC7A5 SLC9A8 SLIRP SLTM SMAD6 SMAP2 SMC1A SMC3 SMC4 SMG6 SMG7 SMN1 SNAP23 SNAP91 SND1 SNRNP200 SNRNP70 SNRPA SNRPA1 SNRPB SNRPC SNRPD1 SNRPD2 SNRPD3 SNRPE SNRPF SNW1 SNX6 SON SORT1 SOX4 SOX9 SP4 SPAST SPATA31D3 SPCS2 SPNS1 SPRYD3 SPTLC1 SQSTM1 SRCAP SRGAP2 SRP14 SRP68 SRP9 SRPK1 SRPK2 SRPRB SRRM1 SRRM2 SRRT SRSF1 SRSF10 SRSF2 SRSF3 SRSF4 SRSF5 SRSF6 SRSF7 SRSF9 SRXN1 SSB SSBP1 SSR1 SSR3 SSR4 SSRP1 ST13 STAM STAU1 STIM1 STIP1 STMN1 STOML2 STRAP STRN3 STT3A STT3B STUB1 STX12 STX7 SUCLG1 SUGP2 SUGT1 SULT1C2 SUMO3 SUN2 SURF4 SUSD5 SYCP2 SYMPK SYNCRIP SYNE1 SYNE2 SYNGR1 SYNJ1 SYNJ2BP TAB1 TAB2 TAGLN2 TAOK2 TARDBP TARS1 TARS2 TBC1D15 TBC1D22A TBC1D22B TBCD TBL2 TBL3 TBX1 TCEAL1 TCERG1 TCP1 TCP11L1 TECPR2 TECR TELO2 TET1 TET2 TFAM TFRC THADA THOC2 THOC3 THRAP3 TIAL1 TIMCC TIMM13 TIMM23 TIMM44 TIMM50 TIMM8A TIMM8B TJP3 TLE1 TLE2 TLE3 TLE4 TLE5 TLN2 TM9SF3 TMCO1 TMED10 TMED2 TMEM109 TMEM161A TMEM165 TMEM186 TMEM200C TMEM201 TMEM214 TMEM225 TMEM258 TMEM259 TMEM33 TMEM41B TMEM43 TMEM74 TMEM9 TMPO TMX1 TMX2 TMX4 TNPO1 TNPO3 TNRC6B TOM1 TOMM40 TOMM70 TOP1 TOP1MT TOP2A TOR1AIP1 TOR1AIP2 TOR3A TP53 TPI1 TPM1 TPM3 TPM4 TRA2A TRA2B TRAF2 TRAFD1 TRAM1 TRIM28 TRIM32 TRIM65 TRIM71 TRIO TRIP13 TRMT1 TRMT1L TRPA1 TRPM5 TSLIG3A TSPAN3 TSPAN32 TTC1 TTC21A TTC27 TTI1 TTN TUBA1A TUBA1B TUBA1C TUBA3C TUBA3E TUBA4A TUBA4B TUBA8 TUBAL3 TUBB TUBB1 TUBB2A TUBB2B TUBB3 TUBB4A TUBB4B TUBB6 TUBB8 TUBGCP2 TUFM TUT4 TWIST1 TXN TXNDC5 TYSND1 U2AF1 U2AF2 U2SURP UBA1 UBAC2 UBAP2L UBB UBE2G2 UBE2O UBE2Q1 UBE2V1 UBE3B UBL4A UBQLN1 UBQLN2 UBQLN4 UBR1 UBR4 UBR5 UBTD2 UBXN1 UCHL5 UFD1 UGGT1 UNC119B UNC45A UNK UPF1 UPF3B UQCRH USP10 USP11 USP24 USP3 USP53 USP54 USP9X UTP18 UTP23 UTS2 VAMP2 VAMP3 VAMP7 VAPA VAPB VAT1 VBP1 VCP VCPIP1 VDAC1 VDAC2 VDAC3 VKORC1 VKORC1L1 VMP1 VPS16 VPS28 VPS37B VPS37C VPS52 VTI1B VTN VWDE WDR5 WDR6 WDR77 WIZ WNK1 WRNIP1 WTAP WWC3 XDH XIAP XKR7 XPO1 XPO4 XPO5 XPO6 XPO7 XPOT XRCC5 XRCC6 XRN2 XTBD1 XYLB YAF2 YAP1 YBX1 YEATS2 YIF1A YIPF5 YLPM1 YTHDC2 YTHDF1 YTHDF2 YTHDF3 YWHAB YWHAE YWHAG YWHAH YWHAQ YWHAZ ZBTB10 ZBTB33 ZC3H11A ZC3H14 ZC3H4 ZC3H7A ZC3HAV1 ZCCHC3 ZFR ZFYVE27 ZKSCAN4 ZMYND15 ZNF24 ZNF281 ZNF326 ZNF398 ZNF503 ZNF507 ZNF527 ZNF592 ZNF703 ZNF706 ZNF747 ZNG1F ZSCAN2 ZW10 ZWINT

Column: NIHMS1535897-supplement-Supplementary_Table_4.xlsx-APMS_for_CV-B3-Uniprot_to_gene_conversion_1
Caption: we identified 170 cellular proteins that interact robustly (MiST score ≥0.75) with enteroviral proteins (**Supplementary Table 4**)
Genes (1833): AAAS AAMP AASS ABCA1 ABCB7 ABCC6 ABCD3 ABCE1 ABCF1 ABCF3 ABL2 ABR ABTB1 ABTB3 ACADM ACADSB ACADVL ACBD3 ACIN1 ACOT8 ACP6 ACSL3 ACSL6 ACTA1 ACTA2 ACTB ACTBL2 ACTC1 ACTG1 ACTG2 ACTR2 ADAM10 ADAM21 ADGRB1 ADPGK ADRM1 ADSL AFG2A AFG3L2 AGK AGO1 AGO2 AGO3 AHCY AHNAK AIFM1 AIMP1 AK2 AKAP8 AKAP8L ALDH18A1 ALDH1B1 ALDH3A2 ALDOA ALG1 ALG10 ALG13 ALG3 ALYREF AMBRA1 AMFR AMOT AMOTL2 ANAPC5 ANAPC7 ANKHD1 ANKRD17 ANKRD34B ANKRD40 ANXA2 AP2A1 AP2A2 AP2B1 AP2M1 AP4S1 APOB APOBEC3C ARAP1 ARCN1 ARF3 ARF4 ARF5 ARFGAP1 ARHGAP19 ARHGAP33 ARID3A ARID3B ARL6IP5 ARMC6 ARNT ASB2 ASH2L ASNS ASPH ATAD3A ATAD3B ATAD3C ATG3 ATP1A1 ATP1A4 ATP1B1 ATP2A1 ATP2A2 ATP2B1 ATP4A ATP5F1A ATP5F1B ATP5F1C ATP5MF ATP5MG ATP5MK ATP5PB ATP5PF ATP5PO ATP6V0D1 ATP6V1A ATR ATXN10 ATXN2 ATXN2L ATXN7 AUP1 B2M B3GAT3 B3GLCT B4GALNT2 B4GAT1 BAG2 BAG3 BAG4 BAG6 BANF1 BAX BCAP31 BCAS2 BCKDHA BCKDHB BCKDK BCLAF1 BCOR BCS1L BHLHE22 BHLHE41 BIRC6 BLTP1 BLTP3A BMS1 BOD1L2 BOP1 BPIFB3 BRAT1 BRCA2 BSCL2 BSG BSND BTBD2 BTBD8 BTLA BZW1 BZW2 C14orf180 C19orf25 C1QBP C1orf226 C1orf35 C2CD4D C5orf15 C8orf33 CACNA1H CAD CALHM2 CALML5 CALR CAMK2B CAMK2D CAND1 CAND2 CANX CAPRIN1 CAPZA1 CAPZB CASC3 CAT CBL CBS CBX1 CBX3 CCAR2 CCDC12 CCDC154 CCDC47 CCDC6 CCDC8 CCNB3 CCS CCT2 CCT3 CCT4 CCT5 CCT6A CCT6B CCT7 CCT8 CD276 CD81 CD99 CDC42 CDC42EP1 CDC45 CDC50A CDC5L CDC7 CDIPT CDK1 CDK14 CDK2 CDKAL1 CDKN2A CDKN2AIP CECR2 CEP170 CEP85L CEPT1 CERS1 CETN2 CFAP58 CFL1 CHAF1B CHCHD2 CHCHD3 CHCHD4 CHD3 CHD7 CHLSN CHMP2B CHP1 CHST3 CHTOP CHUK CIAO1 CIAO2B CIP2A CISD2 CKAP2 CKAP4 CLASP2 CLCC1 CLEC1B CLGN CLINT1 CLN6 CLPB CLPTM1 CLPTM1L CLTA CLTC CLXN CNBP CNIH4 CNN3 CNOT1 CNOT9 CNP COA3 COG1 COG2 COG4 COG5 COG6 COL1A1 COL4A4 COMT COPB2 COPG2 COQ7 COQ8A COX4I1 COX5A COX5B COX6B1 COX6C COX7A2 COXFA4 CPEB4 CPSF1 CPSF3 CPSF6 CPSF7 CRB1 CREB3L3 CRISPLD2 CRKL CRTC3 CRYZ CS CSDE1 CSE1L CSN2 CSNK2A1 CSNK2A2 CSNK2B CSTF2 CSTF2T CTAG1A CTCF CTPS1 CTTNBP2 CUL1 CUX1 CXADR CYB5B CYB5R3 CYC1 DACT3 DAP3 DARS1 DAZAP1 DBT DCAF7 DCAF8 DCAKD DCD DCHS2 DCP1A DCTN1 DDA1 DDB1 DDOST DDX1 DDX17 DDX18 DDX20 DDX21 DDX24 DDX39A DDX39B DDX3X DDX3Y DDX4 DDX5 DDX50 DDX54 DDX6 DENND5A DERL2 DHCR24 DHCR7 DHRS7B DHX15 DHX30 DHX36 DHX57 DHX9 DIABLO DIS3 DKC1 DLD DLST DNAAF5 DNAJA1 DNAJA2 DNAJA3 DNAJA4 DNAJB1 DNAJB11 DNAJB12 DNAJB2 DNAJB4 DNAJC1 DNAJC10 DNAJC19 DNAJC7 DNAJC9 DNMT3A DNPEP DNTTIP1 DOCK7 DOK7 DPM1 DPM3 DPP9 DPY19L1 DPY19L3 DPYSL2 DSC1 DSG1 DSG2 DSTN DUSP18 DYM DYNC1H1 DYNLL1 DYNLL2 DYNLRB2 EARS2 EBNA1BP2 ECD ECH1 ECPAS EDC3 EDC4 EED EEF1A1 EEF1B2 EEF1D EEF1E1 EEF1G EEF2 EFTUD2 EIF2AK4 EIF2B3 EIF2S3 EIF3A EIF3B EIF3C EIF3D EIF3E EIF3F EIF3G EIF3H EIF3I EIF3J EIF3K EIF3L EIF3M EIF4A1 EIF4A2 EIF4A3 EIF4E EIF4E2 EIF4ENIF1 EIF4G1 EIF4G2 EIF4G3 EIF5A ELAVL1 ELAVL2 ELMOD2 ELOB ELOVL5 ELP1 ELP3 EMC1 EMC2 EMD EML3 ENDOD1 ENO1 ENSA EP300 EPB41L3 EPRS1 ERCC6 ERF ERGIC1 ERGIC3 ERH ERLEC1 ERLIN1 ERLIN2 ERP44 ESYT1 ESYT2 EVL EVPLL EWSR1 EXOSC10 EXOSC2 EXOSC3 EXOSC4 EXOSC5 EXOSC6 EXOSC7 EXOSC9 FAF2 FAHD1 FAM120A FAM186A FAM241B FANCD2 FANCI FAR1 FARSA FASN FASTKD1 FASTKD4 FAU FBL FBRS FBXL19 FBXO11 FBXO28 FBXO38 FBXO45 FBXO7 FIP1L1 FKBP10 FKRP FMR1 FOXF1 FOXI1 FOXP1 FOXP2 FTSJ3 FUBP1 FUBP3 FUCA2 FUS FXR2 G3BP1 G3BP2 G6PC3 GALK1 GALNT1 GALNT2 GANAB GAPDH GAR1 GART GATA4 GATAD2A GBA1 GBF1 GBP6 GCDH GCM1 GCN1 GEMIN2 GEMIN4 GET3 GET4 GFAP GIGYF2 GLA GLRX5 GMPPA GNAI1 GNAI2 GNAI3 GNAS GNAT3 GNB1 GNB2 GNB4 GNG10 GNG12 GNG5 GOLT1B GPAT3 GPAT4 GPATCH4 GPHN GPN1 GPN2 GPR137C GPR180 GPX8 GRAP GRID2 GRIN2D GRN GRPEL1 GRSF1 GRWD1 GSTM5 GSTO2 GTF3C5 GTPBP4 GTSE1 H1-0 H1-10 H1-2 H1-3 H1-4 H2AC1 H2AC11 H2AC21 H2AC4 H2AX H2AZ1 H2AZ2 H2BC11 H2BC12 H2BC12L H2BC13 H2BC14 H2BC15 H2BC17 H2BC18 H2BC21 H2BC26 H2BC3 H2BC5 H2BC9 H3C1 H4C1 HACD3 HACL2 HADHA HADHB HAGH HASPIN HAT1 HAUS6 HAUS7 HAX1 HBA1 HBD HCFC1 HDAC1 HDAC2 HDLBP HEATR1 HEATR3 HEATR5B HECTD1 HELZ HERC2 HFE HGS HIC2 HIGD1A HIGD2A HIP1R HIVEP2 HLA-A HLA-B HLA-C HLA-DQB2 HLCS HM13 HMGA2 HMGCR HMOX2 HNRNPA0 HNRNPA1 HNRNPA1L2 HNRNPA2B1 HNRNPA3 HNRNPAB HNRNPC HNRNPCL1 HNRNPD HNRNPDL HNRNPF HNRNPH1 HNRNPH2 HNRNPH3 HNRNPK HNRNPL HNRNPM HNRNPR HNRNPU HNRNPUL1 HNRNPUL2 HOOK1 HOXB3 HPS6 HROB HSD11B2 HSD17B12 HSD17B4 HSDL2 HSP90AA1 HSP90AB1 HSP90B1 HSPA13 HSPA1L HSPA2 HSPA4 HSPA4L HSPA5 HSPA6 HSPA8 HSPA9 HSPB1 HSPBP1 HSPD1 HSPE1 HSPH1 HTRA2 HUWE1 HYOU1 IARS1 IDH2 IDI1 IDUA IGBP1 IGF2BP1 IGF2BP2 IGF2BP3 IGF2R IGFBP7 IKBIP IL40 ILF2 ILF3 IMMT IMPDH2 IPO13 IPO4 IPO5 IPO7 IPO9 IRAK1 IRS4 ISYNA1 ITGB5 ITIH1 ITM2B JPT1 JPT2 JUP KANK1 KANK2 KARS1 KAT14 KCTD8 KDELR1 KDM1A KDSR KEAP1 KHDC4 KHDRBS1 KHSRP KIAA0319 KIAA2013 KIF13A KIF14 KIF18B KIF1A KIF1B KIF1C KIF22 KIF2A KIFC1 KIN KLHDC10 KLHL23 KLHL7 KPNA1 KPNA2 KPNA5 KPNA6 KPNB1 KPRP KTN1 LAMP1 LAMP2 LAMTOR1 LAMTOR2 LAMTOR3 LAMTOR5 LAPTM4A LARGE1 LARP1 LARP4 LARP4B LARS1 LBR LDAF1 LDB1 LDHA LDHB LHFPL5 LIMD1 LMAN1 LMAN2 LMF2 LMNB1 LMNTD2 LONP1 LPCAT1 LRCH3 LRP12 LRPPRC LRRC59 LRRD1 LSM12 LTN1 LTV1 LUC7L LUC7L2 LUC7L3 LUZP1 LYAR LYZ LZTS2 M6PR MAD2L1 MAGED1 MAGED2 MAGED4 MAGOH MAGT1 MAIP1 MALRD1 MAP2 MAP3K13 MAP3K15 MAP3K7 MAP4 MAP7D2 MAP7D3 MAPKAP1 MAPKAPK5 MAPRE2 MARCKSL1 MAT2A MATR3 MAVS MAZ MBD2 MBIP MCM2 MCM3 MCM4 MCM5 MCM6 MCM7 MCMBP MCRIP1 MCRIP2 MDN1 MED15 MED16 MESD MGST2 MGST3 MIA3 MICOS10 MID1 MIDEAS MINAR1 MLEC MLF2 MLST8 MLYCD MMGT1 MMS19 MOCS3 MOGS MOV10 MPZL1 MRFAP1 MRM3 MRPL12 MRPL24 MRPL28 MRPS17 MRPS18B MRPS2 MRPS26 MRPS27 MRPS28 MRPS35 MRPS9 MRTO4 MSI1 MT-CO1 MT-CO2 MTCH2 MTDH MTHFD1 MTHFD2 MTOR MTPAP MTR MTREX MTSS2 MTX2 MUC16 MVB12A MXRA7 MYBBP1A MYCBP MYCBP2 MYEF2 MYH10 MYH11 MYH14 MYH9 MYL1 MYL12B MYL6 MYL6B MYO1B MYO1C MYO1D MYO6 MZF1 MZT2B N4BP2L2 NAA38 NACA NACA2 NACAD NADSYN1 NAF1 NAMPT NANOS1 NAP1L1 NAP1L4 NAPRT NAT10 NAV1 NAXD NCAM1 NCAPD2 NCAPD3 NCAPG2 NCAPH NCBP1 NCBP2 NCBP3 NCDN NCEH1 NCF2 NCLN NCOA5 NDEL1 NDUFA5 NDUFA8 NDUFB10 NDUFS3 NDUFS5 NDUFS7 NDUFS8 NEB NEDD1 NEK1 NEMP1 NEMP2 NF1 NFATC3 NFKB1 NFX1 NHLRC2 NIFK NIPSNAP1 NIPSNAP2 NKRF NKTR NLN NMBR NME1 NME2 NME6 NMT1 NMT2 NOLC1 NOMO3 NONO NOP2 NOP56 NOP58 NOP9 NOS1AP NPC1 NPEPPS NPM1 NPM3 NRAS NRXN1 NSDHL NSFL1C NTPCR NUBP2 NUCLEOLIN NUDT21 NUFIP2 NUP153 NUP160 NUP205 NUP210 NUP214 NUP35 NUP42 NUP62 NUP88 NUP93 NUP98 NXF1 OAT OBI1 OBSL1 OGT OLFML2A OR11H1 OR9Q2 ORC4 OS9 OSTC P4HB PABPC1 PABPC1L2A PABPC3 PABPC4 PABPC4L PABPN1 PACC1 PACS1 PAG1 PAGR1 PAICS PAIP2 PAN2 PAN3 PANK4 PARP1 PARS2 PATZ1 PAXIP1 PC PCBP1 PCBP2 PCBP3 PCBP4 PCDHGB4 PCGF5 PCLO PCMT1 PCNA PCYOX1 PDCD2 PDE11A PDHB PDIA3 PDIA4 PDIA6 PDLIM2 PDLIM5 PDLIM7 PDS5A PELO PELP1 PEX1 PEX19 PFAS PFDN1 PFDN2 PFDN4 PFDN5 PFDN6 PFKL PFKP PGAM5 PGRMC1 PGRMC2 PHAX PHB1 PHB2 PHF6 PHGDH PHKB PHKG2 PI4KB PICALM PIGK PIP PIP4P1 PIP4P2 PITPNM2 PKM PLAA PLEKHA5 PLEKHA6 PLEKHN1 PLOD3 PML PNN POFUT1 POLD1 POLD3 POLDIP3 POLE POLE4 POLR1B POLR1C POLR2A POLR2B POLR2C POLR2E POLRMT POM121C PON2 POR POTEF POTEI POTEJ PPFIA1 PPIA PPIB PPIL1 PPM1E PPM1F PPM1G PPP1CA PPP1CC PPP2CA PPP2CB PPP2R1A PPP2R2A PPP3CB PPP4R3A PPP4R3B PPP6C PPP6R1 PPP6R3 PPT1 PRAF2 PRDM6 PRDX1 PRDX2 PRDX4 PREB PREX2 PRKCSH PRKDC PRMT2IP PRMT5 PRPF19 PRPF31 PRPF4 PRPF40A PRPF8 PRPS2 PRR23B PRRC2A PRRC2B PRRC2C PRSS3 PSD PSMA1 PSMA2 PSMA3 PSMA4 PSMA5 PSMA6 PSMA7 PSMB1 PSMB2 PSMB3 PSMB4 PSMB5 PSMB6 PSMB7 PSMC1 PSMC2 PSMC3 PSMC4 PSMC5 PSMC6 PSMD1 PSMD11 PSMD12 PSMD13 PSMD14 PSMD2 PSMD3 PSMD4 PSMD6 PSMD7 PSMD8 PSME1 PSME3 PSPH PTBP1 PTBP3 PTCD3 PTDSS1 PTGFRN PTK7 PTMA PTPN1 PTRH2 PTTG1IP PUM1 PURA PURB PVR PWP1 PYCR1 PYCR2 PYCR3 PYGL QPCTL QSOX2 QTRT2 R3HCC1L RAB10 RAB11A RAB14 RAB18 RAB1A RAB1B RAB21 RAB27B RAB28 RAB2A RAB35 RAB40C RAB5A RAB5C RAB6A RAB7A RAB8A RABEPK RAC2 RACK1 RAD23B RADX RAE1 RAF1 RAN RANBP1 RAP2C RARS1 RARS2 RAVER1 RBBP4 RBBP5 RBBP7 RBBP8 RBFOX2 RBFOX3 RBL1 RBM10 RBM12 RBM14 RBM15 RBM25 RBM26 RBM28 RBM3 RBM34 RBM39 RBM4 RBM8A RBMX RBMXL2 RBX1 RCC1L RCC2 RCN1 RCN2 RDH11 REEP5 REL RER1 RETREG3 RFC5 RFT1 RGL2 RHBDD2 RHOA RHOC RHOG RHOT2 RIF1 RING1 RIOK3 RNF113A RNF126 RNF138 RNF2 RNF214 RNF5 RNPS1 RO60 RPAP1 RPAP2 RPF2 RPGR RPL10 RPL10A RPL11 RPL12 RPL13 RPL13A RPL14 RPL15 RPL17 RPL18 RPL18A RPL19 RPL21 RPL22 RPL23 RPL23A RPL24 RPL26 RPL26L1 RPL27 RPL27A RPL28 RPL29 RPL3 RPL30 RPL31 RPL32 RPL34 RPL35 RPL35A RPL36 RPL36A RPL37A RPL38 RPL39 RPL3L RPL4 RPL5 RPL6 RPL7 RPL7A RPL7L1 RPL8 RPL9 RPLP0 RPLP1 RPLP2 RPN1 RPN2 RPS10 RPS11 RPS12 RPS13 RPS14 RPS15 RPS15A RPS16 RPS17 RPS18 RPS19 RPS2 RPS20 RPS21 RPS23 RPS24 RPS25 RPS26 RPS27 RPS27A RPS27L RPS28 RPS29 RPS3 RPS3A RPS4X RPS5 RPS6 RPS7 RPS8 RPS9 RPSA RRAS RRAS2 RRP12 RRP15 RRP1B RSAD1 RSL1D1 RSPRY1 RTCB RTN3 RTN4 RTRAF RUVBL1 RUVBL2 RXRG RYR3 SACK1H SACM1L SAE1 SAFB SALL1 SAMD11 SAMHD1 SAMM50 SAR1A SART1 SATB2 SAV1 SCAMP2 SCAMP3 SCARB2 SCD SCFD1 SCG3 SDF2L1 SDF4 SDHA SEC13 SEC16A SEC22B SEC24C SEC61A1 SEC61B SEC61G SEC62 SEC63 SEL1L SELENOF SENP3 SERBP1 SERPINH1 SET SETD3 SETD5 SF1 SF3A3 SF3B1 SF3B2 SF3B3 SF3B6 SFN SFPQ SFXN2 SFXN4 SGPL1 SGTA SGTB SH3BP1 SH3GL1 SH3GL2 SH3RF2 SHARPIN SHPK SIGLEC10 SIGLEC8 SIGMAR1 SIM1 SIN3B SIPA1L1 SIPA1L2 SIRPA SIRT1 SIRT3 SKIC8 SKP1 SLAIN2 SLC12A8 SLC15A4 SLC16A1 SLC19A2 SLC1A3 SLC1A5 SLC25A1 SLC25A10 SLC25A11 SLC25A12 SLC25A13 SLC25A17 SLC25A18 SLC25A22 SLC25A3 SLC25A4 SLC25A5 SLC25A6 SLC35E1 SLC35F6 SLC37A1 SLC38A7 SLC39A14 SLC39A7 SLC3A2 SLC5A6 SLC6A9 SLC7A1 SLC7A11 SLC7A5 SLC9A8 SLIRP SLTM SMAD6 SMAP2 SMC1A SMC3 SMC4 SMG6 SMG7 SMN1 SNAP23 SNAP91 SND1 SNRNP200 SNRNP70 SNRPA SNRPA1 SNRPB SNRPC SNRPD1 SNRPD2 SNRPD3 SNRPE SNRPF SNW1 SNX6 SON SORT1 SOX4 SOX9 SP4 SPART SPAST SPATA31D3 SPCS2 SPNS1 SPRYD3 SPTLC1 SQSTM1 SRCAP SRGAP2 SRP14 SRP68 SRP9 SRPK1 SRPK2 SRPRA SRPRB SRRM1 SRRM2 SRRT SRSF1 SRSF10 SRSF2 SRSF3 SRSF4 SRSF5 SRSF6 SRSF7 SRSF9 SRXN1 SSB SSBP1 SSR1 SSR3 SSR4 SSRP1 ST13 STAM STAU1 STIM1 STIMATE STIP1 STMN1 STOML2 STRAP STRN3 STT3A STT3B STUB1 STX12 STX7 SUCLG1 SUGP2 SULT1C2 SUMO3 SUN2 SURF4 SUSD5 SYCP2 SYMPK SYNCRIP SYNE1 SYNE2 SYNGR1 SYNJ1 SYNJ2BP TAB1 TAB2 TAGLN2 TAOK2 TARBP1 TARDBP TARS1 TARS2 TBC1D15 TBC1D22A TBC1D22B TBCD TBL2 TBL3 TBX1 TCEAL1 TCERG1 TCP1 TCP11L1 TECPR2 TECR TELO2 TET1 TET2 TFAM TFRC THADA THOC2 THOC3 THRAP3 TIAL1 TIMCC TIMM13 TIMM23 TIMM44 TIMM50 TIMM8A TIMM8B TJP3 TLE1 TLE2 TLE3 TLE4 TLE5 TLN2 TM9SF3 TMCO1 TMED10 TMED2 TMEM109 TMEM161A TMEM165 TMEM186 TMEM200C TMEM201 TMEM214 TMEM225 TMEM258 TMEM259 TMEM33 TMEM41B TMEM43 TMEM74 TMEM9 TMPO TMX1 TMX2 TMX4 TNPO1 TNPO3 TNRC6B TOM1 TOMM40 TOMM70 TOP1 TOP1MT TOP2A TOR1AIP1 TOR1AIP2 TOR3A TP53 TPI1 TPM1 TPM3 TPM4 TRA2A TRA2B TRAF2 TRAFD1 TRAM1 TRIM28 TRIM32 TRIM65 TRIM71 TRIO TRIP13 TRIR TRMT1 TRMT1L TRPA1 TRPM5 TSLIG3A TSPAN3 TSPAN32 TTC1 TTC21A TTC27 TTI1 TTN TUBA1A TUBA1B TUBA1C TUBA3C TUBA3E TUBA4A TUBA4B TUBA8 TUBAL3 TUBB TUBB1 TUBB2A TUBB2B TUBB3 TUBB4A TUBB4B TUBB6 TUBB8 TUBGCP2 TUFM TUT4 TWIST1 TXN TXNDC5 TYSND1 U2AF1 U2AF2 U2SURP UBA1 UBAC2 UBAP2L UBB UBE2G2 UBE2O UBE2Q1 UBE2V1 UBE3B UBL4A UBQLN1 UBQLN2 UBQLN4 UBR1 UBR4 UBR5 UBTD2 UBXN1 UCHL5 UFD1 UGGT1 UNC119B UNC45A UNK UPF1 UPF3B UQCRH USP10 USP11 USP24 USP3 USP53 USP54 USP9X UTP18 UTP23 UTS2 VAMP2 VAMP3 VAMP7 VAPA VAPB VAT1 VBP1 VCP VCPIP1 VDAC1 VDAC2 VDAC3 VKORC1 VKORC1L1 VMP1 VPS16 VPS28 VPS37B VPS37C VPS52 VTI1B VTN VWDE WDR5 WDR6 WDR77 WIZ WNK1 WRNIP1 WTAP WWC3 XDH XIAP XKR7 XPO1 XPO4 XPO5 XPO6 XPO7 XPOT XRCC5 XRCC6 XRN2 XTBD1 XYLB YAF2 YAP1 YBX1 YBX3 YEATS2 YIF1A YIPF5 YLPM1 YTHDC2 YTHDF1 YTHDF2 YTHDF3 YWHAB YWHAE YWHAG YWHAH YWHAQ YWHAZ ZBTB10 ZBTB33 ZC3H11A ZC3H14 ZC3H4 ZC3H7A ZC3HAV1 ZCCHC3 ZFR ZFYVE27 ZKSCAN4 ZMYND15 ZNF24 ZNF281 ZNF326 ZNF398 ZNF503 ZNF507 ZNF527 ZNF592 ZNF703 ZNF706 ZNF747 ZNG1F ZSCAN2 ZW10 ZWINT
